Gene lists read by software from the paper's tables and supplementary files (Rummagene). Names were converted to human gene symbols, whatever the organism studied; row order is not kept.

Genes (5): MYH7, NPPA, GAPDH, CRYAB, TRIM33
Column: KBIE_13_2054913.nxml--Genes
Caption: for 30s, with a final dissociation stage. The specific primer sequences are shown in **Table 1**  qRT-PCR primer sequencesTRIM33ANPMYH7Col ICol IIIHSPB5GAPDH

Paper: PMC9161881
